Paper: PMC5722201 (part 12 of 14)
Source: Rummagene, which extracts columns of genes from supplementary tables. Genes are given as human symbols even where the study used another organism, and not in the table's order.

Column: NIHMS74480-supplement-Supplementary_Dataset_2.xlsx-S1_Gene_signatures_List-Unnamed_551; NIHMS74480-supplement-Supplementary_Dataset_3.xlsx-S1_Gene_sets_full_List-Unnamed_551
Caption: lines and their corresponding parental tissues against 159 published cancer gene-sets (Fig. 3d and **Supplementary Datasets 2**)
Genes (6): AFG2B, CALD1, ERF, GAB1, TBCK, UBE2S

Column: NIHMS74480-supplement-Supplementary_Dataset_2.xlsx-S1_Gene_signatures_List-Unnamed_552; NIHMS74480-supplement-Supplementary_Dataset_3.xlsx-S1_Gene_sets_full_List-Unnamed_552
Caption: lines and their corresponding parental tissues against 159 published cancer gene-sets (Fig. 3d and **Supplementary Datasets 2**)
Genes (6): ATP6AP1, CENPF, CUL9, GKAP1, PIGB, VAT1

Column: NIHMS74480-supplement-Supplementary_Dataset_2.xlsx-S1_Gene_signatures_List-Unnamed_553; NIHMS74480-supplement-Supplementary_Dataset_3.xlsx-S1_Gene_sets_full_List-Unnamed_553
Caption: lines and their corresponding parental tissues against 159 published cancer gene-sets (Fig. 3d and **Supplementary Datasets 2**)
Genes (6): AP3M2, EPS8, MRPL48, PURA, SCP2, TRIM28

Column: NIHMS74480-supplement-Supplementary_Dataset_2.xlsx-S1_Gene_signatures_List-Unnamed_554; NIHMS74480-supplement-Supplementary_Dataset_3.xlsx-S1_Gene_sets_full_List-Unnamed_554
Caption: lines and their corresponding parental tissues against 159 published cancer gene-sets (Fig. 3d and **Supplementary Datasets 2**)
Genes (6): AFP, CACNA2D1, H2AC20, SMIM19, SP2, TMEM65

Column: NIHMS74480-supplement-Supplementary_Dataset_2.xlsx-S1_Gene_signatures_List-Unnamed_555; NIHMS74480-supplement-Supplementary_Dataset_3.xlsx-S1_Gene_sets_full_List-Unnamed_555
Caption: lines and their corresponding parental tissues against 159 published cancer gene-sets (Fig. 3d and **Supplementary Datasets 2**)
Genes (6): C1QBP, CHEK1, FLG, RRS1, SMAD1, ZBTB4

Column: NIHMS74480-supplement-Supplementary_Dataset_2.xlsx-S1_Gene_signatures_List-Unnamed_556; NIHMS74480-supplement-Supplementary_Dataset_3.xlsx-S1_Gene_sets_full_List-Unnamed_556
Caption: lines and their corresponding parental tissues against 159 published cancer gene-sets (Fig. 3d and **Supplementary Datasets 2**)
Genes (6): AIRIM, ARHGAP39, CXCL9, SULT1A1, TOM1L1, TRIB3

Column: NIHMS74480-supplement-Supplementary_Dataset_2.xlsx-S1_Gene_signatures_List-Unnamed_557; NIHMS74480-supplement-Supplementary_Dataset_3.xlsx-S1_Gene_sets_full_List-Unnamed_557
Caption: lines and their corresponding parental tissues against 159 published cancer gene-sets (Fig. 3d and **Supplementary Datasets 2**)
Genes (6): DONSON, GPR137B, MEAK7, PDE1A, SLC49A4, ZFP30

Column: NIHMS74480-supplement-Supplementary_Dataset_2.xlsx-S1_Gene_signatures_List-Unnamed_558; NIHMS74480-supplement-Supplementary_Dataset_3.xlsx-S1_Gene_sets_full_List-Unnamed_558
Caption: lines and their corresponding parental tissues against 159 published cancer gene-sets (Fig. 3d and **Supplementary Datasets 2**)
Genes (5): NR5A1, OLA1, RB1CC1, TARBP1, ZDHHC11

Column: NIHMS74480-supplement-Supplementary_Dataset_2.xlsx-S1_Gene_signatures_List-Unnamed_559; NIHMS74480-supplement-Supplementary_Dataset_3.xlsx-S1_Gene_sets_full_List-Unnamed_559
Caption: lines and their corresponding parental tissues against 159 published cancer gene-sets (Fig. 3d and **Supplementary Datasets 2**)
Genes (6): CASQ2, GRN, HPF1, NRIP1, ORC4, YAE1

Column: NIHMS74480-supplement-Supplementary_Dataset_2.xlsx-S1_Gene_signatures_List-Unnamed_560; NIHMS74480-supplement-Supplementary_Dataset_3.xlsx-S1_Gene_sets_full_List-Unnamed_560
Caption: lines and their corresponding parental tissues against 159 published cancer gene-sets (Fig. 3d and **Supplementary Datasets 2**)
Genes (5): MEPE, MPZL1, RAB38, RAP2A, SAV1

Column: NIHMS74480-supplement-Supplementary_Dataset_2.xlsx-S1_Gene_signatures_List-Unnamed_561; NIHMS74480-supplement-Supplementary_Dataset_3.xlsx-S1_Gene_sets_full_List-Unnamed_561
Caption: lines and their corresponding parental tissues against 159 published cancer gene-sets (Fig. 3d and **Supplementary Datasets 2**)
Genes (5): ADIPOR1, AKTIP, MAB21L1, MCM3, TCF4

Column: NIHMS74480-supplement-Supplementary_Dataset_2.xlsx-S1_Gene_signatures_List-Unnamed_562; NIHMS74480-supplement-Supplementary_Dataset_3.xlsx-S1_Gene_sets_full_List-Unnamed_562
Caption: lines and their corresponding parental tissues against 159 published cancer gene-sets (Fig. 3d and **Supplementary Datasets 2**)
Genes (6): CD59, CD74, EVL, KAT2A, WARS2, ZNF322

Column: NIHMS74480-supplement-Supplementary_Dataset_2.xlsx-S1_Gene_signatures_List-Unnamed_563; NIHMS74480-supplement-Supplementary_Dataset_3.xlsx-S1_Gene_sets_full_List-Unnamed_563
Caption: lines and their corresponding parental tissues against 159 published cancer gene-sets (Fig. 3d and **Supplementary Datasets 2**)
Genes (6): AARS2, CBX1, HLA-C, RRBP1, TREML2, YBX1

Column: NIHMS74480-supplement-Supplementary_Dataset_2.xlsx-S1_Gene_signatures_List-Unnamed_564; NIHMS74480-supplement-Supplementary_Dataset_3.xlsx-S1_Gene_sets_full_List-Unnamed_564
Caption: lines and their corresponding parental tissues against 159 published cancer gene-sets (Fig. 3d and **Supplementary Datasets 2**)
Genes (6): BMI1, NPBWR1, TACC3, TAF9, TSC22D1, UBA3

Column: NIHMS74480-supplement-Supplementary_Dataset_2.xlsx-S1_Gene_signatures_List-Unnamed_565; NIHMS74480-supplement-Supplementary_Dataset_3.xlsx-S1_Gene_sets_full_List-Unnamed_565
Caption: lines and their corresponding parental tissues against 159 published cancer gene-sets (Fig. 3d and **Supplementary Datasets 2**)
Genes (6): AMBRA1, FOCAD, IP6K1, PPOX, RFWD3, STXBP1

Column: NIHMS74480-supplement-Supplementary_Dataset_2.xlsx-S1_Gene_signatures_List-Unnamed_566; NIHMS74480-supplement-Supplementary_Dataset_3.xlsx-S1_Gene_sets_full_List-Unnamed_566
Caption: lines and their corresponding parental tissues against 159 published cancer gene-sets (Fig. 3d and **Supplementary Datasets 2**)
Genes (6): ITIH5, LYPLAL1, MYBBP1A, SLC29A1, SULT1C4, ZNF106

Column: NIHMS74480-supplement-Supplementary_Dataset_2.xlsx-S1_Gene_signatures_List-Unnamed_567; NIHMS74480-supplement-Supplementary_Dataset_3.xlsx-S1_Gene_sets_full_List-Unnamed_567
Caption: lines and their corresponding parental tissues against 159 published cancer gene-sets (Fig. 3d and **Supplementary Datasets 2**)
Genes (6): ACLY, DPH5, DUOX1, LAMC1, MGAT4A, TAMALIN

Column: NIHMS74480-supplement-Supplementary_Dataset_2.xlsx-S1_Gene_signatures_List-Unnamed_568; NIHMS74480-supplement-Supplementary_Dataset_3.xlsx-S1_Gene_sets_full_List-Unnamed_568
Caption: lines and their corresponding parental tissues against 159 published cancer gene-sets (Fig. 3d and **Supplementary Datasets 2**)
Genes (6): ANGEL2, FKBP1B, LHFPL6, MAL2, PRPSAP1, RPS25

Column: NIHMS74480-supplement-Supplementary_Dataset_2.xlsx-S1_Gene_signatures_List-Unnamed_569; NIHMS74480-supplement-Supplementary_Dataset_3.xlsx-S1_Gene_sets_full_List-Unnamed_569
Caption: lines and their corresponding parental tissues against 159 published cancer gene-sets (Fig. 3d and **Supplementary Datasets 2**)
Genes (6): CENPA, FRMD1, RBX1, S100A6, SCNM1, SNRPB

Column: NIHMS74480-supplement-Supplementary_Dataset_2.xlsx-S1_Gene_signatures_List-Unnamed_570; NIHMS74480-supplement-Supplementary_Dataset_3.xlsx-S1_Gene_sets_full_List-Unnamed_570
Caption: lines and their corresponding parental tissues against 159 published cancer gene-sets (Fig. 3d and **Supplementary Datasets 2**)
Genes (6): ANKRD36B, CCL5, CPNE1, KIF20B, PTN, SSC4D

Column: NIHMS74480-supplement-Supplementary_Dataset_2.xlsx-S1_Gene_signatures_List-Unnamed_571; NIHMS74480-supplement-Supplementary_Dataset_3.xlsx-S1_Gene_sets_full_List-Unnamed_571
Caption: lines and their corresponding parental tissues against 159 published cancer gene-sets (Fig. 3d and **Supplementary Datasets 2**)
Genes (5): BORA, DAB1, MAN1A1, NISCH, ZNF329

Column: NIHMS74480-supplement-Supplementary_Dataset_2.xlsx-S1_Gene_signatures_List-Unnamed_572; NIHMS74480-supplement-Supplementary_Dataset_3.xlsx-S1_Gene_sets_full_List-Unnamed_572
Caption: lines and their corresponding parental tissues against 159 published cancer gene-sets (Fig. 3d and **Supplementary Datasets 2**)
Genes (6): AP3S1, GAGE8, HTRA2, NAGS, PSEN2, TRAF1

Column: NIHMS74480-supplement-Supplementary_Dataset_2.xlsx-S1_Gene_signatures_List-Unnamed_573; NIHMS74480-supplement-Supplementary_Dataset_3.xlsx-S1_Gene_sets_full_List-Unnamed_573
Caption: lines and their corresponding parental tissues against 159 published cancer gene-sets (Fig. 3d and **Supplementary Datasets 2**)
Genes (5): CCL7, KIF11, SLC71A2, STOML2, USP30

Column: NIHMS74480-supplement-Supplementary_Dataset_2.xlsx-S1_Gene_signatures_List-Unnamed_574; NIHMS74480-supplement-Supplementary_Dataset_3.xlsx-S1_Gene_sets_full_List-Unnamed_574
Caption: lines and their corresponding parental tissues against 159 published cancer gene-sets (Fig. 3d and **Supplementary Datasets 2**)
Genes (5): ARF3, CLK1, COL5A2, DPH1, ODC1

Column: NIHMS74480-supplement-Supplementary_Dataset_2.xlsx-S1_Gene_signatures_List-Unnamed_575; NIHMS74480-supplement-Supplementary_Dataset_3.xlsx-S1_Gene_sets_full_List-Unnamed_575
Caption: lines and their corresponding parental tissues against 159 published cancer gene-sets (Fig. 3d and **Supplementary Datasets 2**)
Genes (6): MBOAT2, PTPN21, SNRPF, TBC1D31, TMEM14A, URM1

Column: NIHMS74480-supplement-Supplementary_Dataset_2.xlsx-S1_Gene_signatures_List-Unnamed_576; NIHMS74480-supplement-Supplementary_Dataset_3.xlsx-S1_Gene_sets_full_List-Unnamed_576
Caption: lines and their corresponding parental tissues against 159 published cancer gene-sets (Fig. 3d and **Supplementary Datasets 2**)
Genes (6): CHKA, HRNR, SAP130, TMEM97, TOM1L1, TTPA

Column: NIHMS74480-supplement-Supplementary_Dataset_2.xlsx-S1_Gene_signatures_List-Unnamed_577; NIHMS74480-supplement-Supplementary_Dataset_3.xlsx-S1_Gene_sets_full_List-Unnamed_577
Caption: lines and their corresponding parental tissues against 159 published cancer gene-sets (Fig. 3d and **Supplementary Datasets 2**)
Genes (6): NONO, ORC3, PPIC, RDH13, TSPAN6, UBE2S

Column: NIHMS74480-supplement-Supplementary_Dataset_2.xlsx-S1_Gene_signatures_List-Unnamed_578; NIHMS74480-supplement-Supplementary_Dataset_3.xlsx-S1_Gene_sets_full_List-Unnamed_578
Caption: lines and their corresponding parental tissues against 159 published cancer gene-sets (Fig. 3d and **Supplementary Datasets 2**)
Genes (6): CYP3A5, DOLK, LAMP2, OR4F16, POLD1, SKI

Column: NIHMS74480-supplement-Supplementary_Dataset_2.xlsx-S1_Gene_signatures_List-Unnamed_579; NIHMS74480-supplement-Supplementary_Dataset_3.xlsx-S1_Gene_sets_full_List-Unnamed_579
Caption: lines and their corresponding parental tissues against 159 published cancer gene-sets (Fig. 3d and **Supplementary Datasets 2**)
Genes (6): CCL27, EIF3L, H2BC12, HLA-B, LRRC8D, RAP1A

Column: NIHMS74480-supplement-Supplementary_Dataset_2.xlsx-S1_Gene_signatures_List-Unnamed_580; NIHMS74480-supplement-Supplementary_Dataset_3.xlsx-S1_Gene_sets_full_List-Unnamed_580
Caption: lines and their corresponding parental tissues against 159 published cancer gene-sets (Fig. 3d and **Supplementary Datasets 2**)
Genes (6): ADGB, AP1S1, L2HGDH, PSMF1, SOX4, ZXDB

Column: NIHMS74480-supplement-Supplementary_Dataset_2.xlsx-S1_Gene_signatures_List-Unnamed_581; NIHMS74480-supplement-Supplementary_Dataset_3.xlsx-S1_Gene_sets_full_List-Unnamed_581
Caption: lines and their corresponding parental tissues against 159 published cancer gene-sets (Fig. 3d and **Supplementary Datasets 2**)
Genes (6): LCMT2, MAP7, RTN3, RXYLT1, SPCS1, TNFRSF8

Column: NIHMS74480-supplement-Supplementary_Dataset_2.xlsx-S1_Gene_signatures_List-Unnamed_582; NIHMS74480-supplement-Supplementary_Dataset_3.xlsx-S1_Gene_sets_full_List-Unnamed_582
Caption: lines and their corresponding parental tissues against 159 published cancer gene-sets (Fig. 3d and **Supplementary Datasets 2**)
Genes (5): DNAAF2, DOCK7, MPHOSPH9, TPI1, TRIM22

Column: NIHMS74480-supplement-Supplementary_Dataset_2.xlsx-S1_Gene_signatures_List-Unnamed_583; NIHMS74480-supplement-Supplementary_Dataset_3.xlsx-S1_Gene_sets_full_List-Unnamed_583
Caption: lines and their corresponding parental tissues against 159 published cancer gene-sets (Fig. 3d and **Supplementary Datasets 2**)
Genes (6): CDK4, CKLF, GAGE2A, HEXD, NFIX, PPT2

Column: NIHMS74480-supplement-Supplementary_Dataset_2.xlsx-S1_Gene_signatures_List-Unnamed_584; NIHMS74480-supplement-Supplementary_Dataset_3.xlsx-S1_Gene_sets_full_List-Unnamed_584
Caption: lines and their corresponding parental tissues against 159 published cancer gene-sets (Fig. 3d and **Supplementary Datasets 2**)
Genes (6): CYRIB, KMT2E, NME1, OR5P2, SLC4A1AP, SSC4D

Column: NIHMS74480-supplement-Supplementary_Dataset_2.xlsx-S1_Gene_signatures_List-Unnamed_585; NIHMS74480-supplement-Supplementary_Dataset_3.xlsx-S1_Gene_sets_full_List-Unnamed_585
Caption: lines and their corresponding parental tissues against 159 published cancer gene-sets (Fig. 3d and **Supplementary Datasets 2**)
Genes (6): ANTXR2, BUB3, COPA, DLGAP2, GPAA1, RFC4

Column: NIHMS74480-supplement-Supplementary_Dataset_2.xlsx-S1_Gene_signatures_List-Unnamed_586; NIHMS74480-supplement-Supplementary_Dataset_3.xlsx-S1_Gene_sets_full_List-Unnamed_586
Caption: lines and their corresponding parental tissues against 159 published cancer gene-sets (Fig. 3d and **Supplementary Datasets 2**)
Genes (6): ABCG1, CCNB2, DTL, PNLIPRP2, RPS4X, SLC35F6

Column: NIHMS74480-supplement-Supplementary_Dataset_2.xlsx-S1_Gene_signatures_List-Unnamed_588; NIHMS74480-supplement-Supplementary_Dataset_3.xlsx-S1_Gene_sets_full_List-Unnamed_588
Caption: lines and their corresponding parental tissues against 159 published cancer gene-sets (Fig. 3d and **Supplementary Datasets 2**)
Genes (5): ACTL6A, DLG5, KIF15, OTOP1, USP30

Column: NIHMS74480-supplement-Supplementary_Dataset_2.xlsx-S1_Gene_signatures_List-Unnamed_589; NIHMS74480-supplement-Supplementary_Dataset_3.xlsx-S1_Gene_sets_full_List-Unnamed_589
Caption: lines and their corresponding parental tissues against 159 published cancer gene-sets (Fig. 3d and **Supplementary Datasets 2**)
Genes (6): AP3S1, CBX7, FAM47B, PPARG, PSPH, RABEP1

Column: NIHMS74480-supplement-Supplementary_Dataset_2.xlsx-S1_Gene_signatures_List-Unnamed_590; NIHMS74480-supplement-Supplementary_Dataset_3.xlsx-S1_Gene_sets_full_List-Unnamed_590
Caption: lines and their corresponding parental tissues against 159 published cancer gene-sets (Fig. 3d and **Supplementary Datasets 2**)
Genes (6): CARD10, COL11A1, GPX7, LMO2, NAA11, TRIO

Column: NIHMS74480-supplement-Supplementary_Dataset_2.xlsx-S1_Gene_signatures_List-Unnamed_591; NIHMS74480-supplement-Supplementary_Dataset_3.xlsx-S1_Gene_sets_full_List-Unnamed_591
Caption: lines and their corresponding parental tissues against 159 published cancer gene-sets (Fig. 3d and **Supplementary Datasets 2**)
Genes (6): EMB, GON4L, MSH6, RAPGEF2, TMEM245, UQCRB

Column: NIHMS74480-supplement-Supplementary_Dataset_2.xlsx-S1_Gene_signatures_List-Unnamed_592; NIHMS74480-supplement-Supplementary_Dataset_3.xlsx-S1_Gene_sets_full_List-Unnamed_592
Caption: lines and their corresponding parental tissues against 159 published cancer gene-sets (Fig. 3d and **Supplementary Datasets 2**)
Genes (6): DUSP9, OR10P1, PRC1, TARBP1, TTC3, VPS25

Column: NIHMS74480-supplement-Supplementary_Dataset_2.xlsx-S1_Gene_signatures_List-Unnamed_593; NIHMS74480-supplement-Supplementary_Dataset_3.xlsx-S1_Gene_sets_full_List-Unnamed_593
Caption: lines and their corresponding parental tissues against 159 published cancer gene-sets (Fig. 3d and **Supplementary Datasets 2**)
Genes (5): ABCB11, CTSV, ESAM, IDI1, OR2B6

Column: NIHMS74480-supplement-Supplementary_Dataset_2.xlsx-S1_Gene_signatures_List-Unnamed_594; NIHMS74480-supplement-Supplementary_Dataset_3.xlsx-S1_Gene_sets_full_List-Unnamed_594
Caption: lines and their corresponding parental tissues against 159 published cancer gene-sets (Fig. 3d and **Supplementary Datasets 2**)
Genes (6): CST3, EARS2, GON7, PDLIM2, SLC26A6, TRIP13

Column: NIHMS74480-supplement-Supplementary_Dataset_2.xlsx-S1_Gene_signatures_List-Unnamed_595; NIHMS74480-supplement-Supplementary_Dataset_3.xlsx-S1_Gene_sets_full_List-Unnamed_595
Caption: lines and their corresponding parental tissues against 159 published cancer gene-sets (Fig. 3d and **Supplementary Datasets 2**)
Genes (6): ANAPC10, B2M, COG5, DUSP23, ELAVL2, GPR12

Column: NIHMS74480-supplement-Supplementary_Dataset_2.xlsx-S1_Gene_signatures_List-Unnamed_596; NIHMS74480-supplement-Supplementary_Dataset_3.xlsx-S1_Gene_sets_full_List-Unnamed_596
Caption: lines and their corresponding parental tissues against 159 published cancer gene-sets (Fig. 3d and **Supplementary Datasets 2**)
Genes (6): CPQ, DDX56, IGBP1, NEU1, PHEX, PHTF2

Column: NIHMS74480-supplement-Supplementary_Dataset_2.xlsx-S1_Gene_signatures_List-Unnamed_597; NIHMS74480-supplement-Supplementary_Dataset_3.xlsx-S1_Gene_sets_full_List-Unnamed_597
Caption: lines and their corresponding parental tissues against 159 published cancer gene-sets (Fig. 3d and **Supplementary Datasets 2**)
Genes (6): EPCAM, HS1BP3, IRS2, NHP2, PPP2R2C, RAI1

Column: NIHMS74480-supplement-Supplementary_Dataset_2.xlsx-S1_Gene_signatures_List-Unnamed_598; NIHMS74480-supplement-Supplementary_Dataset_3.xlsx-S1_Gene_sets_full_List-Unnamed_598
Caption: lines and their corresponding parental tissues against 159 published cancer gene-sets (Fig. 3d and **Supplementary Datasets 2**)
Genes (6): AP1G2, DGKA, GBP4, NTPCR, RNF17, RPTOR

Column: NIHMS74480-supplement-Supplementary_Dataset_2.xlsx-S1_Gene_signatures_List-Unnamed_599; NIHMS74480-supplement-Supplementary_Dataset_3.xlsx-S1_Gene_sets_full_List-Unnamed_599
Caption: lines and their corresponding parental tissues against 159 published cancer gene-sets (Fig. 3d and **Supplementary Datasets 2**)
Genes (6): FOSB, SAE1, SLC1A4, SLC30A10, TENM1, TUBA1C

Column: NIHMS74480-supplement-Supplementary_Dataset_2.xlsx-S1_Gene_signatures_List-Unnamed_600; NIHMS74480-supplement-Supplementary_Dataset_3.xlsx-S1_Gene_sets_full_List-Unnamed_600
Caption: lines and their corresponding parental tissues against 159 published cancer gene-sets (Fig. 3d and **Supplementary Datasets 2**)
Genes (6): ABCB10, CCDC136, INIP, METTL8, PEG3, SLC33A1

Column: NIHMS74480-supplement-Supplementary_Dataset_2.xlsx-S1_Gene_signatures_List-Unnamed_601; NIHMS74480-supplement-Supplementary_Dataset_3.xlsx-S1_Gene_sets_full_List-Unnamed_601
Caption: lines and their corresponding parental tissues against 159 published cancer gene-sets (Fig. 3d and **Supplementary Datasets 2**)
Genes (5): ABL2, ATIC, FKBP7, NCOA6, SLC35F6

Column: NIHMS74480-supplement-Supplementary_Dataset_2.xlsx-S1_Gene_signatures_List-Unnamed_602; NIHMS74480-supplement-Supplementary_Dataset_3.xlsx-S1_Gene_sets_full_List-Unnamed_602
Caption: lines and their corresponding parental tissues against 159 published cancer gene-sets (Fig. 3d and **Supplementary Datasets 2**)
Genes (6): ANKMY2, ATAD2, CKS2, HOMER1, LSM14A, PHLPP1

Column: NIHMS74480-supplement-Supplementary_Dataset_2.xlsx-S1_Gene_signatures_List-Unnamed_603; NIHMS74480-supplement-Supplementary_Dataset_3.xlsx-S1_Gene_sets_full_List-Unnamed_603
Caption: lines and their corresponding parental tissues against 159 published cancer gene-sets (Fig. 3d and **Supplementary Datasets 2**)
Genes (6): ANKIB1, DCHS2, SPDL1, TMEM147, UBE2E2, UBE2V2

Column: NIHMS74480-supplement-Supplementary_Dataset_2.xlsx-S1_Gene_signatures_List-Unnamed_604; NIHMS74480-supplement-Supplementary_Dataset_3.xlsx-S1_Gene_sets_full_List-Unnamed_604
Caption: lines and their corresponding parental tissues against 159 published cancer gene-sets (Fig. 3d and **Supplementary Datasets 2**)
Genes (6): BTN3A2, CKS1B, ENY2, JPT1, TAGLN, UNC5A

Column: NIHMS74480-supplement-Supplementary_Dataset_2.xlsx-S1_Gene_signatures_List-Unnamed_605; NIHMS74480-supplement-Supplementary_Dataset_3.xlsx-S1_Gene_sets_full_List-Unnamed_605
Caption: lines and their corresponding parental tissues against 159 published cancer gene-sets (Fig. 3d and **Supplementary Datasets 2**)
Genes (5): CKB, IQCH, MRPL40, THOC5, UCHL5

Column: NIHMS74480-supplement-Supplementary_Dataset_2.xlsx-S1_Gene_signatures_List-Unnamed_606; NIHMS74480-supplement-Supplementary_Dataset_3.xlsx-S1_Gene_sets_full_List-Unnamed_606
Caption: lines and their corresponding parental tissues against 159 published cancer gene-sets (Fig. 3d and **Supplementary Datasets 2**)
Genes (6): CFHR5, LARGE1, MYH9, MYLIP, NDRG1, PRPF6

Column: NIHMS74480-supplement-Supplementary_Dataset_2.xlsx-S1_Gene_signatures_List-Unnamed_607; NIHMS74480-supplement-Supplementary_Dataset_3.xlsx-S1_Gene_sets_full_List-Unnamed_607
Caption: lines and their corresponding parental tissues against 159 published cancer gene-sets (Fig. 3d and **Supplementary Datasets 2**)
Genes (6): C1orf35, EPSTI1, GTF2F1, SESN1, ST6GALNAC3, TSPAN5

Column: NIHMS74480-supplement-Supplementary_Dataset_2.xlsx-S1_Gene_signatures_List-Unnamed_608; NIHMS74480-supplement-Supplementary_Dataset_3.xlsx-S1_Gene_sets_full_List-Unnamed_608
Caption: lines and their corresponding parental tissues against 159 published cancer gene-sets (Fig. 3d and **Supplementary Datasets 2**)
Genes (5): FOXQ1, GMNN, GPR65, KDM5B, ZNF438

Column: NIHMS74480-supplement-Supplementary_Dataset_2.xlsx-S1_Gene_signatures_List-Unnamed_610; NIHMS74480-supplement-Supplementary_Dataset_3.xlsx-S1_Gene_sets_full_List-Unnamed_610
Caption: lines and their corresponding parental tissues against 159 published cancer gene-sets (Fig. 3d and **Supplementary Datasets 2**)
Genes (5): HSPA14, MIEF1, POSTN, RASD2, TUBA1A

Column: NIHMS74480-supplement-Supplementary_Dataset_2.xlsx-S1_Gene_signatures_List-Unnamed_611; NIHMS74480-supplement-Supplementary_Dataset_3.xlsx-S1_Gene_sets_full_List-Unnamed_611
Caption: lines and their corresponding parental tissues against 159 published cancer gene-sets (Fig. 3d and **Supplementary Datasets 2**)
Genes (5): CA1, GSX1, HSD17B11, TMED10, WNK1

Column: NIHMS74480-supplement-Supplementary_Dataset_2.xlsx-S1_Gene_signatures_List-Unnamed_612; NIHMS74480-supplement-Supplementary_Dataset_3.xlsx-S1_Gene_sets_full_List-Unnamed_612
Caption: lines and their corresponding parental tissues against 159 published cancer gene-sets (Fig. 3d and **Supplementary Datasets 2**)
Genes (5): ARID4B, CHMP1B, CTCF, MAGI2, SLC17A3

Column: NIHMS74480-supplement-Supplementary_Dataset_2.xlsx-S1_Gene_signatures_List-Unnamed_613; NIHMS74480-supplement-Supplementary_Dataset_3.xlsx-S1_Gene_sets_full_List-Unnamed_613
Caption: lines and their corresponding parental tissues against 159 published cancer gene-sets (Fig. 3d and **Supplementary Datasets 2**)
Genes (5): BASP1, CNEP1R1, FLAD1, KIAA1755, SLC26A6

Column: NIHMS74480-supplement-Supplementary_Dataset_2.xlsx-S1_Gene_signatures_List-Unnamed_615; NIHMS74480-supplement-Supplementary_Dataset_3.xlsx-S1_Gene_sets_full_List-Unnamed_615
Caption: lines and their corresponding parental tissues against 159 published cancer gene-sets (Fig. 3d and **Supplementary Datasets 2**)
Genes (5): GRN, LSM3, MYCN, NCSTN, TRAIP

Column: NIHMS74480-supplement-Supplementary_Dataset_2.xlsx-S1_Gene_signatures_List-Unnamed_616; NIHMS74480-supplement-Supplementary_Dataset_3.xlsx-S1_Gene_sets_full_List-Unnamed_616
Caption: lines and their corresponding parental tissues against 159 published cancer gene-sets (Fig. 3d and **Supplementary Datasets 2**)
Genes (5): CREBRF, FGGY, GNA13, MOSPD1, TDRD9

Column: NIHMS74480-supplement-Supplementary_Dataset_2.xlsx-S1_Gene_signatures_List-Unnamed_617; NIHMS74480-supplement-Supplementary_Dataset_3.xlsx-S1_Gene_sets_full_List-Unnamed_617
Caption: lines and their corresponding parental tissues against 159 published cancer gene-sets (Fig. 3d and **Supplementary Datasets 2**)
Genes (5): CAP2, DNMT3B, PLCG1, SDF2L1, UBE2U

Column: NIHMS74480-supplement-Supplementary_Dataset_2.xlsx-S1_Gene_signatures_List-Unnamed_618; NIHMS74480-supplement-Supplementary_Dataset_3.xlsx-S1_Gene_sets_full_List-Unnamed_618
Caption: lines and their corresponding parental tissues against 159 published cancer gene-sets (Fig. 3d and **Supplementary Datasets 2**)
Genes (5): BEX2, HYOU1, MDFIC, NUP133, PROSER1

Column: NIHMS74480-supplement-Supplementary_Dataset_2.xlsx-S1_Gene_signatures_List-Unnamed_619; NIHMS74480-supplement-Supplementary_Dataset_3.xlsx-S1_Gene_sets_full_List-Unnamed_619
Caption: lines and their corresponding parental tissues against 159 published cancer gene-sets (Fig. 3d and **Supplementary Datasets 2**)
Genes (5): CHMP5, HBEGF, MCRS1, NUBP1, OSGIN1

Column: NIHMS74480-supplement-Supplementary_Dataset_2.xlsx-S1_Gene_signatures_List-Unnamed_620; NIHMS74480-supplement-Supplementary_Dataset_3.xlsx-S1_Gene_sets_full_List-Unnamed_620
Caption: lines and their corresponding parental tissues against 159 published cancer gene-sets (Fig. 3d and **Supplementary Datasets 2**)
Genes (5): CCDC91, CYBRD1, MYO5A, PTPN12, STC1

Column: NIHMS74480-supplement-Supplementary_Dataset_2.xlsx-S1_Gene_signatures_List-Unnamed_621; NIHMS74480-supplement-Supplementary_Dataset_3.xlsx-S1_Gene_sets_full_List-Unnamed_621
Caption: lines and their corresponding parental tissues against 159 published cancer gene-sets (Fig. 3d and **Supplementary Datasets 2**)
Genes (5): ARHGEF10, GRINA, PDLIM3, PPP1R2, SRGN

Column: NIHMS74480-supplement-Supplementary_Dataset_2.xlsx-S1_Gene_signatures_List-Unnamed_622; NIHMS74480-supplement-Supplementary_Dataset_3.xlsx-S1_Gene_sets_full_List-Unnamed_622
Caption: lines and their corresponding parental tissues against 159 published cancer gene-sets (Fig. 3d and **Supplementary Datasets 2**)
Genes (5): GNG11, KDELR2, PLAU, PLEK, ZIC2

Column: NIHMS74480-supplement-Supplementary_Dataset_2.xlsx-S1_Gene_signatures_List-Unnamed_623; NIHMS74480-supplement-Supplementary_Dataset_3.xlsx-S1_Gene_sets_full_List-Unnamed_623
Caption: lines and their corresponding parental tissues against 159 published cancer gene-sets (Fig. 3d and **Supplementary Datasets 2**)
Genes (5): ARL2BP, MARCKS, MZT1, NEFM, ZXDC

Column: NIHMS74480-supplement-Supplementary_Dataset_2.xlsx-S1_Gene_signatures_List-Unnamed_625; NIHMS74480-supplement-Supplementary_Dataset_3.xlsx-S1_Gene_sets_full_List-Unnamed_625
Caption: lines and their corresponding parental tissues against 159 published cancer gene-sets (Fig. 3d and **Supplementary Datasets 2**)
Genes (5): GML, IFI27, PMEPA1, TMEM45B, VOPP1

Column: NIHMS74480-supplement-Supplementary_Dataset_2.xlsx-S1_Gene_signatures_List-Unnamed_626; NIHMS74480-supplement-Supplementary_Dataset_3.xlsx-S1_Gene_sets_full_List-Unnamed_626
Caption: lines and their corresponding parental tissues against 159 published cancer gene-sets (Fig. 3d and **Supplementary Datasets 2**)
Genes (5): KAT6A, RRS1, SLURP1, SOWAHA, WASF2

Column: NIHMS74480-supplement-Supplementary_Dataset_2.xlsx-S1_Gene_signatures_List-Unnamed_627; NIHMS74480-supplement-Supplementary_Dataset_3.xlsx-S1_Gene_sets_full_List-Unnamed_627
Caption: lines and their corresponding parental tissues against 159 published cancer gene-sets (Fig. 3d and **Supplementary Datasets 2**)
Genes (5): CRKL, HERC6, IGF2BP3, OR13H1, PHLDB2

Column: NIHMS74480-supplement-Supplementary_Dataset_2.xlsx-S1_Gene_signatures_List-Unnamed_628; NIHMS74480-supplement-Supplementary_Dataset_3.xlsx-S1_Gene_sets_full_List-Unnamed_628
Caption: lines and their corresponding parental tissues against 159 published cancer gene-sets (Fig. 3d and **Supplementary Datasets 2**)
Genes (5): IFI44, NQO1, PIGC, THBS4, YIF1B

Column: NIHMS74480-supplement-Supplementary_Dataset_2.xlsx-S1_Gene_signatures_List-Unnamed_629; NIHMS74480-supplement-Supplementary_Dataset_3.xlsx-S1_Gene_sets_full_List-Unnamed_629
Caption: lines and their corresponding parental tissues against 159 published cancer gene-sets (Fig. 3d and **Supplementary Datasets 2**)
Genes (5): NOC3L, NRM, PHF13, RPL36AL, SPIRE1

Column: NIHMS74480-supplement-Supplementary_Dataset_2.xlsx-S1_Gene_signatures_List-Unnamed_630; NIHMS74480-supplement-Supplementary_Dataset_3.xlsx-S1_Gene_sets_full_List-Unnamed_630
Caption: lines and their corresponding parental tissues against 159 published cancer gene-sets (Fig. 3d and **Supplementary Datasets 2**)
Genes (5): ESD, HCAR2, HORMAD1, LAPTM5, PPAT

Column: NIHMS74480-supplement-Supplementary_Dataset_2.xlsx-S1_Gene_signatures_List-Unnamed_631; NIHMS74480-supplement-Supplementary_Dataset_3.xlsx-S1_Gene_sets_full_List-Unnamed_631
Caption: lines and their corresponding parental tissues against 159 published cancer gene-sets (Fig. 3d and **Supplementary Datasets 2**)
Genes (5): FBXO28, KRTAP2-4, MFGE8, NAP1L1, UCK2

Column: NIHMS74480-supplement-Supplementary_Dataset_2.xlsx-S1_Gene_signatures_List-Unnamed_632; NIHMS74480-supplement-Supplementary_Dataset_3.xlsx-S1_Gene_sets_full_List-Unnamed_632
Caption: lines and their corresponding parental tissues against 159 published cancer gene-sets (Fig. 3d and **Supplementary Datasets 2**)
Genes (5): INHBB, METTL25B, NPFFR2, NUP62, RCN2
